Paper: PMC6294788
Gene lists read by software from the paper's tables and supplementary files (Rummagene). Names were converted to human gene symbols, whatever the organism studied; row order is not kept.

Column: 41525_2018_73_MOESM2_ESM.xlsx-S2-chr1-181463P-Name
Caption: Data Set 1
Genes (82): ADSS2, AHCTF1, AKT3, BECN2, CATSPERE, CEP170, CHML, CNST, COX20, DESI2, DRC8, EXO1, GCSAML, HNRNPU, KIF26B, KMO, LYPD8, MAP1LC3C, NLRP3, OPN3, OR11L1, OR13G1, OR14A16, OR14A2, OR14C36, OR14I1, OR14K1, OR14L1, OR1C1, OR2AJ1, OR2AK2, OR2B11, OR2C3, OR2G2, OR2G3, OR2G6, OR2L13, OR2L2, OR2L3, OR2L5, OR2L8, OR2M2, OR2M3, OR2M4, OR2M5, OR2M7, OR2T1, OR2T10, OR2T11, OR2T12, OR2T2, OR2T27, OR2T29, OR2T3, OR2T33, OR2T34, OR2T35, OR2T4, OR2T5, OR2T6, OR2T7, OR2T8, OR2W3, OR6F1, OR9H1, PLD5, SCCPDH, SDCCAG8, SH3BP5L, SMYD3, SPMIP3, TFB2M, TRIM58, VN1R5, WDR64, ZBTB18, ZNF124, ZNF496, ZNF669, ZNF670, ZNF672, ZNF695

Column: 41525_2018_73_MOESM2_ESM.xlsx-S3-chrX-181463P-Name
Caption: Data Set 1
Genes (246): ACE2, ACOT9, ADGRG2, AKAP4, AMELX, ANOS1, AP1S2, APOO, ARAF, ARHGAP6, ARX, ASB11, ASB9, ATP6AP2, ATXN3L, BCLAF3, BCOR, BEND2, BMX, CA5B, CACNA1F, CASK, CBLL2, CCDC120, CCDC22, CCNB3, CDK16, CDKL5, CFAP47, CFP, CHST7, CLCN4, CLCN5, CLTRN, CNKSR2, CTPS2, CXorf38, CXorf58, CYBB, DCAF8L1, DCAF8L2, DDX3X, DDX53, DGKK, DIPK2B, DMD, DUSP21, DYNLT3, EBP, EFHC2, EGFL6, EIF1AX, EIF2S3, ELK1, ERAS, FAM47A, FAM47B, FAM47C, FAM9A, FAM9B, FAM9C, FANCB, FOXP3, FRMPD4, FTHL17, FTSJ1, FUNDC1, GAGE1, GAGE10, GAGE12B, GAGE12C, GAGE12D, GAGE12E, GAGE12F, GAGE12G, GAGE12H, GAGE12I, GAGE12J, GAGE13, GAGE2A, GAGE2B, GAGE2C, GAGE2D, GAGE2E, GATA1, GEMIN8, GK, GLOD5, GLRA2, GPKOW, GPM6B, GPR143, GPR34, GPR82, GRIPAP1, GRPR, H2AP, HCCS, HDAC6, IL1RAPL1, JADE3, KCND1, KDM6A, KLHL15, KLHL34, KRABD4, LANCL3, MAGEB1, MAGEB10, MAGEB16, MAGEB17, MAGEB18, MAGEB2, MAGEB3, MAGEB4, MAGEB5, MAGEB6, MAGEB6B, MAGIX, MAOA, MAOB, MAP3K15, MAP7D2, MBTPS2, MED14, MID1, MID1IP1, MOSPD2, MPC1L, MSL3, MXRA5, NDP, NDUFB11, NHS, NLGN4X, NR0B1, NYX, OFD1, OTC, OTUD5, PAGE1, PAGE4, PCSK1N, PCYT1B, PDHA1, PDK3, PHEX, PHKA2, PIGA, PIM2, PIR, PLP2, PNPLA4, POLA1, PORCN, PPEF1, PPP1R2C, PPP1R3F, PPP4R3C, PQBP1, PRAF2, PRDX4, PRICKLE3, PRKX, PRPS2, PRRG1, PTCHD1, PUDP, RAB9A, RAI2, RBBP7, RBM10, RBM3, REPS2, RGN, RP2, RPGR, RPS6KA3, RS1, S100G, SAT1, SCML1, SCML2, SH3KBP1, SHROOM2, SHROOM4, SLC35A2, SLC38A5, SLC9A7, SMPX, SMS, SPACA5, SPACA5B, SRPX, SSX1, SSX3, SSX4, SSX4B, SSX5, STS, SUPT20HL1, SUPT20HL2, SUV39H1, SYAP1, SYN1, SYP, SYTL5, TAB3, TASL, TBC1D25, TBL1X, TCEANC, TFE3, TIMM17B, TIMP1, TLR7, TLR8, TMEM47, TMSB4X, TRAPPC2, TSPAN7, TXLNG, UBA1, USP11, USP27X, USP9X, UXT, VCX, VCX2, VCX3A, VCX3B, VEGFD, WAS, WDR13, WDR45, WWC3, XK, YY2, ZFX, ZNF157, ZNF182, ZNF41, ZNF630, ZNF674, ZNF81, ZRSR2

Column: 41525_2018_73_MOESM2_ESM.xlsx-S4-chr2-150432P-Name
Caption: Data Set 1
Genes (9): ACP1, ALKAL2, FAM110C, MYT1L, PXDN, SH3YL1, SNTG2, TMEM18, TPO

Column: 41525_2018_73_MOESM2_ESM.xlsx-S5-chr20-150432P-Name
Caption: Data Set 1
Genes (98): ABHD16B, ADRM1, ANKRD60, APCDD1L, ARFGAP1, ARFRP1, ATP5F1E, AURKA, BHLHE23, BIRC7, BMP7, C20orf204, CABLES2, CASS4, CDH26, CDH4, CHRNA4, CIMIP1, COL20A1, COL9A3, CSTF1, CTCFL, CTSZ, DIDO1, DNAJC5, EDN3, EEF1A2, FAM209A, FAM209B, FAM217B, FNDC11, GATA5, GCNT7, GID8, GMEB2, GNAS, HELZ2, HRH3, KCNQ2, LAMA5, LIME1, LKAAEAR1, LSM14B, MRGBP, MTG2, MYT1, NELFCD, NKAIN4, NPBWR2, NPEPL1, NTSR1, OGFR, OPRL1, OSBPL2, PCK1, PCMTD2, PHACTR3, PMEPA1, PPDPF, PPP1R3D, PRELID3B, PRPF6, PSMA7, PTK6, RAB22A, RAE1, RBBP8NL, RBM38, RGS19, RPS21, RTEL1, RTF2, SAMD10, SLC17A9, SLC2A4RG, SLCO4A1, SOX18, SPO11, SRMS, SS18L1, STMN3, STX16, SYCP2, TAF4, TCEA2, TCFL5, TFAP2C, TNFRSF6B, TPD52L2, TUBB1, UCKL1, VAPB, YTHDF1, ZBP1, ZBTB46, ZGPAT, ZNF512B, ZNF831

Column: 41525_2018_73_MOESM2_ESM.xlsx-S7-chr16-143425P-Name
Caption: Data Set 1
Genes (28): ALDOA, ASPHD1, C16orf54, CDIPT, CORO1A, DOC2A, FIMP1, GDPD3, HIRIP3, INO80E, KCTD13, KIF22, MAPK3, MAZ, MVP, PAGR1, PPP4C, PRRT2, QPRT, SEZ6L2, SPN, SULT1A4, TAOK2, TBX6, TLCD3B, TMEM219, YPEL3, ZG16

Column: 41525_2018_73_MOESM2_ESM.xlsx-S8-chr22-192475P-Name; 41525_2018_73_MOESM2_ESM.xlsx-S9-chr22-183465P-Name
Caption: Data Set 1
Genes (46): AIFM3, ARVCF, C22orf39, CDC45, CLDN5, CLTCL1, COMT, CRKL, DCAF5, DGCR2, DGCR6, DGCR6L, DGCR8, ESS2, GGTLC3, GNB1L, GP1BB, GSC2, HIRA, KLHL22, LZTR1, MED15, MRPL40, P2RX6, PI4KA, PRODH, RANBP1, RIMBP3, RTL10, RTN4R, SCARF2, SEPTIN5, SERPIND1, SLC25A1, SLC7A4, SNAP29, TANGO2, TBX1, THAP7, TRMT2A, TSSK2, TXNRD2, UFD1, USP18, ZDHHC8, ZNF74

Column: 41525_2018_73_MOESM2_ESM.xlsx-S11-chr2-187469P-Name
Caption: Data Set 1
Genes (5): ECRG4, NCK2, PLGLB2, RGPD3, UXS1

Column: 41525_2018_73_MOESM2_ESM.xlsx-S13-chr3-129411P-Name
Caption: Data Set 1
Genes (6): ARPC4, ARPC4-TTLL3, CIDEC, RPUSD3, TADA3, TTLL3

Column: 41525_2018_73_MOESM2_ESM.xlsx-S15-chr6-164446P-Name
Caption: Data Set 1
Genes (5): CAP2, FAM8A1, KIF13A, NUP153, RBM24

Column: 41525_2018_73_MOESM2_ESM.xlsx-S17-chr9-101110P-Name
Caption: Data Set 1
Genes (11): ASB6, C9orf50, CRAT, DOLPP1, IER5L, MIGA2, NTMT1, NUP188, PRRX2, PTPA, SH3GLB2

Column: 41525_2018_73_MOESM2_ESM.xlsx-S18-chr10-89098P-Name
Caption: Data Set 1
Genes (14): ANAPC16, ASCC1, DDIT4, DNAJB12, DNAJC9, ECD, FAM149B1, MCU, MICU1, NUDT13, OIT3, P4HA1, PLA2G12B, SPOCK2

Column: 41525_2018_73_MOESM2_ESM.xlsx-S20-chr16-180462P-Name
Caption: Data Set 1
Genes (10): CLDN6, CLDN9, FLYWCH1, FLYWCH2, GREP1, KREMEN2, PAQR4, PKMYT1, PRSS22, TNFRSF12A

Column: 41525_2018_73_MOESM2_ESM.xlsx-S21-chr19-104113P-Name
Caption: Data Set 1
Genes (26): AMH, AP3D1, DIRAS1, DOT1L, GADD45B, GNG7, IZUMO4, JSRP1, LINGO3, LMNB2, LSM7, MOB3A, OAZ1, PEAK3, PLEKHJ1, SF3A2, SGTA, SLC39A3, SPPL2B, THOP1, TIMM13, TMPRSS9, ZNF554, ZNF555, ZNF556, ZNF57

Column: 41525_2018_73_MOESM2_ESM.xlsx-S23-chrX-120402P-Name
Caption: Data Set 1
Genes (10): ARL13A, CSTF2, NOX1, PCDH19, SRPX2, SYTL4, TNMD, TRMT2B, TSPAN6, XKRX
